Paper: PMC9298736
Gene lists read by software from the paper's tables and supplementary files (Rummagene). Names were converted to human gene symbols, whatever the organism studied; row order is not kept.

Column: fphys-13-928195.nxml--Gene_ID
Caption: DEGs was limited (10 genes). The details of these shared transcripts are summarized in **Table 3**  Regulated overlapping genes between EPS-treated myotubes from young male subjects and middle-aged women obtained from RNA sequencing and microarray platformsIL7RHMOX1GPR68DLX3TFPI2GCLCKYNUMMP1STC1MT1LCPMSAT1NRCAMPDPNARNTL2ENTPD7LIFFGF2BMP6ZNF429PTGS2ZNF267KRT34ME1GPR37L1MEIS1SAFB2TBK1SLTMSLMAPATP6V1AEDNRBFIGNL1GBP1KIF14NUP153NR4A3RAD50CXCL8SAMD9LPPIFNFKBIZTBC1D9MT1AMAN1A1STXBP3NDRG1SPAG9DDIT4ESM1AKR1B1MESTTHSD1C4orf46BTBD2TMEM173ITPK1SRSF6INPP5JGLIS2LSP1
Genes (60): SLMAP, IL7R, GCLC, DLX3, SPAG9, ZNF429, NDRG1, BTBD2, TBK1, FIGNL1, STXBP3, BMAL2, NR4A3, MT1A, KIF14, FGF2, STING1, SAFB2, SAT1, MAN1A1, PDPN, STC1, ESM1, HMOX1, SAMD9L, NRCAM, MEST, ENTPD7, TFPI2, INPP5J, AKR1B1, SLTM, TBC1D9, BMP6, ME1, PTGS2, C4orf46, CXCL8, ITPK1, MMP1, DDIT4, GPR37L1, MEIS1, GLIS2, EDNRB, ATP6V1A, SRSF6, LSP1, LIF, NUP153, KRT34, KYNU, NFKBIZ, CPM, GBP1, ZNF267, RAD50, THSD1, PPIF, GPR68

Column: Table2.DOCX-0-Gene_names
Caption: Click here for additional data file
Genes (145): SCUBE3, COL6A3, PDIA6, SERBP1, APOE, RTN4, EIF6, EFEMP2, RACK1, HSP90AA1, MAP4, CCDC80, TFPI2, CD81, PAK2, ABI3BP, FBLN1, LAMC1, CXCL2, DCN, HMGA1, UBA1, EEF1A2, TUBB8, PRDX4, NME1, HNRNPA2B1, YWHAZ, RPLP0, SDC4, ACTC1, EFEMP1, KTN1, ACTR3, HSP90B1, COL14A1, TUBA1A, SH3BGRL3, TPM4, ALDOA, PSMD2, TNXB, HSP90AB1, PDLIM3, CDV3, EEF1G, TLN1, SERPING1, RNH1, TPM2, PCOLCE, TUBA4A, NNMT, LOX, UCHL1, TNFAIP6, HSPG2, GAPDH, TUBB6, TAGLN2, ENO1, P4HB, FBN1, TXNDC5, PSMD13, LTBP2, SETSIP, GPC1, YWHAE, EEF1A1, STMN1, ANXA2, CMPK1, RPSA, ACTA2, TMSB4X, TPM1, XRCC6, TAX1BP3, CKB, HSPA8, COL1A1, WDR1, TUBA1B, GANAB, CAVIN1, CXCL8, FN1, YWHAB, TUBB, NIBAN2, POFUT1, CTSB, MMP1, EEF1D, OLFML2B, HNRNPH3, SOD1, CXCL3, ACTG1, SPOCK1, HEXB, LGMN, FSTL3, SPTBN1, COL3A1, SH3BGRL, MMP3, CLU, ADH5, PGK1, CXCL5, COL12A1, ALDOC, ACTG2, ZYX, COL4A2, SRGN, SET, PTX3, NES, PRDX1, CTTN, PPP2R1A, RPLP2, MAN2B1, PRDX6, LGALS1, CLTC, PFN1, APEX1, PPP1CB, TGFBI, BASP1, ERP44, S100A10, CXCL1, PRDX2, SERPINE1, PXDN, RPS21, YWHAQ, TUBA3E, CCN2, PDIA4
